Gene lists read by software from the paper's tables and supplementary files (Rummagene). Names were converted to human gene symbols, whatever the organism studied; row order is not kept.

Genes (429): A2M, ABCA3, ACE, ACKR1, ACOXL, ACTA2, ACTG2, ADAM17, ADAM28, ADAMTS1, ADGRL2, AFF3, AGER, AGR2, AGRP, AIF1, ALOX15, ALOX15B, ANK3, ANKRD33B, ANPEP, AOAH, APOD, APOE, AQP9, AREG, ARG1, ARG2, ASPN, ATF4, ATP10A, ATP1B1, AUTS2, BACH2, BANK1, BCHE, BICC1, BPIFB1, BTNL9, C1QA, C1QB, C1QC, C1R, CA4, CADM1, CALD1, CAMP, CARD11, CAV1, CCDC78, CCL17, CCL18, CCL2, CCL20, CCL22, CCL26, CCL3, CCL4L2, CCL5, CCNB2, CCR3, CCR6, CCR7, CCR8, CD14, CD163, CD19, CD1A, CD1C, CD2, CD24, CD247, CD27, CD274, CD28, CD300E, CD38, CD3D, CD3E, CD4, CD40, CD68, CD70, CD79A, CD80, CD84, CD86, CD8A, CD8B, CDH2, CDK1, CDKN1A, CDKN2A, CEACAM6, CEACAM8, CEMIP2, CENPF, CENPW, CFAP299, CFTR, CHIT1, CLCA1, CLDN4, CLDN5, CLEC10A, CLEC12A, CLEC4E, CLIC5, CLU, CNOT6L, COL1A1, COL4A1, COL8A1, COX4I2, COXFA4L3, CP, CPE, CST1, CST4, CST7, CSTA, CTHRC1, CTLA4, CTSK, CTSL, CXCL10, CXCL12, CXCL14, CXCL2, CXCL5, CXCL9, CXCR3, CXCR5, CXCR6, CYP4B1, DAPK2, DCDC1, DDIT3, DDIT4, DEFB1, DES, DKK2, DMBT1, DNAH12, DNAJB9, EDN1, EDNRB, EHF, EOMES, EPCAM, EREG, ERN1, ERN2, ETV5, FABP3, FABP4, FABP5, FAM20C, FAS, FASLG, FASN, FCER1A, FCGR1A, FCGR3A, FCMR, FCN1, FCN3, FFAR4, FKBP11, FN1, FOXA2, FOXA3, FOXI1, FOXJ1, FOXP3, FZD5, FZD6, GATA3, GDF15, GFPT2, GLDN, GLI1, GLIPR2, GNG2, GPD1, GPI, GPNMB, GPR171, GPR183, GPR34, GPRC5A, GPSM2, GRP, GSN, GZMA, GZMB, GZMK, HAS1, HAVCR2, HERPUD1, HHIP, HMGCS1, HP, HPGDS, HSPA1B, HSPA5, ICOS, IFI27, IFI6, IFNB1, IFNG, IGF1, IGFBP3, IGFBP6, IKZF2, IL10RA, IL12B, IL13, IL15, IL17A, IL17RB, IL18, IL18R1, IL1B, IL1R2, IL25, IL2RA, IL32, IL33, IL33R, IL3RA, IL4, IL5, IL5RA, IL6, IL7, IL7R, IL9, INHBA, INMT, IQGAP2, IRF4, IRF8, ITGA6, ITGA8, ITGAE, ITGAM, ITGAV, ITGB1, ITGB4, ITGB6, ITGB8, ITK, KIAA1217, KIT, KLRB1, KLRC1, KLRD1, KRT14, KRT15, KRT17, KRT19, KRT5, KRT7, KRT8, LAD1, LAMA3, LAMP3, LCK, LCN2, LEPR, LGMN, LILRA4, LILRA5, LILRB2, LILRB4, LIPA, LMNA, LRRIQ1, LSAMP, LTF, LYVE1, MAF, MAGI1, MANF, MARCO, MATK, MCEMP1, MCTP2, MEDAG, MFAP5, MFSD2A, MGP, MIS18BP1, MKI67, MMP1, MMP11, MMP12, MMP7, MMP9, MMRN1, MPEG1, MS4A1, MS4A2, MS4A4A, MSR1, MT1E, MT1G, MT1M, MT1X, MUC1, MUC16, MUC5AC, MUC5B, MXRA8, MYH11, MYL9, MZB1, NEBL, NGFR, NIBAN1, NKG7, NLRP3, NR4A1, OTOA, P2RX1, PBX4, PCOLCE2, PDCD1, PENK, PI16, PIM2, PLA2G2A, PLA2G4F, PLA2G7, PLCB1, PLD5, PLIN2, PLVAP, POSTN, POU2AF1, PPP1R16B, PRDM1, PROX1, PTGDR2, PTGS1, RBP4, RETN, RGS1, RGS16, RGS5, RHOH, RNF125, RORC, RSPH1, RUNX3, S100A12, S100A2, S100A3, S100B, SAA1, SAMD3, SCEL, SCGB3A2, SCN7A, SCT, SDF2L1, SDS, SEC61A1, SELL, SEMA3C, SERPINB2, SFRP2, SFRP4, SFTPA2, SFTPD, SH3RF3, SHH, SIGLEC8, SIRPA, SLC16A1, SLC18A2, SLC1A3, SLCO2A1, SMIM24, SOCS1, SOSTDC1, SPARC, SPIB, SPP1, ST6GAL1, STAC, STAT3, STEAP4, SYK, SYNE1, TAGLN, TBX21, TCF7, TCL1A, TFF2, TFF3, TGFBI, THBS1, TMEM100, TMEM45A, TNFRSF13B, TNFRSF13C, TNFRSF17, TNFRSF18, TNFRSF9, TNFSF13B, TOP2A, TOX, TP63, TREM2, TSLP, TSPAN1, TSPAN8, UBE2C, VCAN, VEGFD, VSIG4, VWF, WIF1, XBP1, XCR1, YES1, ZNF385D
Column: jci-135-188734-s098.xlsx-Supplemental_Table_3-Table_S3_Xenium_Panel_Genes

Paper: PMC12578403
